Paper: PMC10751516
Gene lists read by software from the paper's tables and supplementary files (Rummagene). Names were converted to human gene symbols, whatever the organism studied; row order is not kept.

Column: CTM2-13-e1516-s002.docx-4-Biomarker
Caption: biomarkers. This enabled us to successfully isolate and define these CAFs (Figures 1E–H and **S1**)  Supporting Information  Click here for additional data file
Genes (10): MYH11 OGN ACTA2 C7 CTHRC1 CCL2 IGF1 COL10A1 CXCL12 POSTN
